Paper: PMC7668189
Gene lists read by software from the paper's tables and supplementary files (Rummagene). Names were converted to human gene symbols, whatever the organism studied; row order is not kept.

Column: pnas.2002660117.sd01.xlsx-Sheet1-Unnamed_4
Genes (1292): A2M AARS1 AASS ABCA1 ABCB6 ABCG5 ABCG8 ACAD8 ACADM ACADS ACADSB ACADVL ACAT1 ACD ACE ACP5 ACP6 ACTB ACTG1 ACTN1 ACTN2 ACVR1 ACVR2B ACVRL1 ACY1 ADA ADAM22 ADAR ADCY10 ADIPOQ ADIPOR1 ADORA1 ADRB2 ADSL AFG3L2 AGA AGT AGXT AHCY AHSP AICDA AIFM1 AIMP1 AIP AIPL1 AIRE AK1 AK2 AKR1C2 AKR1D1 AKT1 AKT2 ALAD ALB ALDH18A1 ALDH1A2 ALDH1A3 ALDH2 ALDH3A2 ALDH4A1 ALDH5A1 ALDH7A1 ALDOA ALDOB ALK ALX4 AMT ANG ANK1 ANK2 ANTXR1 ANTXR2 AP1S3 AP4M1 APC APEX1 APOA1 APOA4 APOC2 APOC3 APOE APOH APP APPL1 APRT AQP1 AQP2 AQP4 AQP5 AR ARG1 ARHGDIA ARHGEF9 ARL2BP ARL6 ARSB ASL ASPA ASPH ASRGL1 ASS1 ATG5 ATIC ATL1 ATL3 ATM ATP7A ATP7B ATRX AUH AXIN1 AXL B3GAT3 B4GALT7 BANF1 BARD1 BAX BBS9 BCAT2 BCHE BCKDHA BCKDHB BCL10 BICC1 BIN1 BLM BMP1 BMPR1A BMPR1B BMPR2 BOLA3 BPGM BRAF BRAT1 BRCA1 BRCA2 BRPF1 BTK BUB1B C1QB C1QBP C1QC C1QTNF5 C1R C1S C3 C5 C6 C8A CA1 CA12 CA2 CA4 CA8 CACNA1A CAD CALM1 CANT1 CAPN1 CAPN3 CARD11 CASQ1 CASQ2 CASR CAT CBL CBLB CBLIF CBS CCM2 CCS CCT5 CD207 CD247 CD27 CD2AP CD36 CD4 CD40 CD40LG CD46 CD55 CD59 CD79B CD8A CDC42 CDC45 CDH1 CDH23 CDH3 CDK12 CDK13 CDK4 CDK6 CDKL5 CDKN1B CDKN2A CDKN2C CDON CDX1 CENPE CETP CFH CFI CFTR CHAT CHD4 CHD7 CHEK2 CHIT1 CHKB CHMP2B CHN1 CHRM2 CHRNA4 CHRNB2 CISD2 CKM CLCN5 CLIC2 CLPP CNGA3 CNNM2 CNNM4 CNOT9 COCH COL10A1 COL1A1 COL1A2 COL2A1 COL3A1 COL4A1 COL4A2 COLEC11 COLQ COMP COMT COQ8A CP CPA1 CPOX CPS1 CPT1C CRADD CRB1 CRBN CREB1 CREBBP CRYAB CRYBA4 CRYBB1 CRYBB2 CRYBB3 CRYGC CRYGD CRYGS CSF1R CSF2RA CSF2RB CSF3R CSNK1D CSNK2A1 CSRP3 CST3 CSTB CTBP1 CTCF CTH CTLA4 CTNNA1 CTNNB1 CTRC CTSC CTSD CTSF CTSK CUBN CUL4B CWC27 CYB5A CYB5R3 CYBA CYBB CYC1 CYCS CYLD CYP11A1 CYP11B2 CYP17A1 CYP19A1 CYP1B1 CYP2C9 CYP2R1 DAG1 DAO DAPK3 DARS1 DARS2 DBH DBT DCC DCPS DCTN1 DCX DDB2 DDC DDR2 DDX3X DDX41 DGUOK DHFR DHH DHODH DIABLO DICER1 DLAT DLD DLL4 DLX3 DLX5 DMC1 DMD DMGDH DMRT1 DNAJB2 DNAJC12 DNAJC17 DNASE1 DNM1 DNM1L DNM2 DNMT3A DNMT3B DOCK2 DPAGT1 DPYS DSC2 DSG2 DSP DUSP6 DUT DYNC1H1 DYRK1A DYSF ECE1 ECHS1 EDA EDC3 EDN1 EDNRB EED EFEMP2 EFTUD2 EGFR EGLN1 EHMT1 EIF2AK3 EIF2B1 EIF2B5 EIF4A3 ELOC EMD EMG1 EML1 ENG ENO2 ENO3 ENPP1 EP300 EPCAM EPHA2 EPHB4 EPM2A EPO EPOR ERBB2 ERBB3 ERBB4 ERCC1 ERCC2 ERCC3 ERCC8 ESR1 ESRRB ETFA ETFB ETHE1 ETV6 EXO1 EXOSC2 EXOSC3 EXOSC8 EZR F10 F11 F12 F13A1 F2 F5 F7 F8 F9 FAAP24 FABP7 FADD FAM20A FANCE FANCL FARS2 FAS FASLG FASN FBN1 FBP1 FBXO11 FBXO7 FBXW7 FCN1 FDPS FECH FEN1 FGA FGB FGF10 FGF12 FGF23 FGF9 FGFR1 FGFR2 FGFR3 FGFR4 FGG FH FHL2 FLCN FLI1 FLNA FLNB FLNC FLRT3 FLT1 FLT3 FMR1 FOLR1 FOXC2 FOXN1 FOXP1 FOXP2 FOXP3 FSHB FSHR FTL FTO FUS FXN FXYD2 FZD4 G6PD GAA GABRB3 GALE GALK1 GALNS GALNT2 GALT GAMT GAN GARS1 GATA4 GATM GBA1 GBE1 GCDH GCGR GCH1 GCK GCKR GDF2 GDF5 GDNF GFER GH1 GHR GHRHR GINS1 GJA1 GJB1 GJB2 GLA GLB1 GLP1R GLRX5 GLUD1 GLUL GM2A GNAI3 GNAS GNB1 GNMT GNPTAB GP1BA GP1BB GP9 GPD1 GPD1L GPI GPT2 GRHPR GRIN1 GRIN2A GRK5 GRM1 GRM7 GRN GSN GSR GSS GTF2E2 GTF2H5 GUCY1A1 GUSB GYG1 GYG2 GYPA H3-4 HADH HAMP HARS1 HBA1 HBB HBD HBG1 HBG2 HCFC1 HCN1 HCN2 HCN4 HDAC1 HDAC4 HDAC8 HERC2 HESX1 HEXA HEXB HFE HGD HGF HIBCH HIKESHI HINT1 HJV HK1 HK2 HMGCL HMGCS2 HMOX1 HNF1A HNF1B HNMT HNRNPA1 HOGA1 HOXA13 HOXB1 HOXB13 HP HPCA HPD HPGD HPRT1 HSD11B1 HSD17B10 HSD17B4 HSPA9 HSPB1 HSPB6 HSPD1 HTRA1 HTRA2 HUWE1 HYAL1 HYCC1 IAPP IDH1 IDH2 IDH3A IDS IDUA IFIH1 IFNGR1 IFT54 IGF1 IGF1R IGF2 IGFBP4 IGHMBP2 IGLL1 IHH IKBKG IL10 IL10RA IL10RB IL17F IL17RA IL21 IL21R IL2RA IL2RG IL36RN IL4R IL7R ILK INHBA INPP5E INPPL1 INS INSL3 INSR IRAK4 IRF3 ISCU ITGA2B ITGA4 ITGB2 ITGB3 ITGB4 ITGB6 ITPA IYD JAG1 JAK1 JAK2 JAK3 JUP KANK2 KAT6A KCNE1 KCNE2 KCNE3 KCNH2 KCNMA1 KCNQ1 KCNQ2 KCNQ3 KCTD1 KDM5A KDM5C KDM6A KDR KEAP1 KHK KIF11 KIF1A KIF22 KIF2A KIF7 KIT KITLG KLHL3 KLHL40 KLHL7 KLKB1 KMT2B KMT2D KMT5B KNL1 KRIT1 KRT1 KRT10 KRT14 KRT5 KYNU LAMA2 LARP7 LARS1 LCAT LCK LDHA LDHB LDLR LEP LEPR LHX4 LIFR LIG1 LIG4 LMAN1 LMNA LONP1 LRBA LRRK2 LSS LY96 LYZ MAD2L2 MALT1 MAN1B1 MAOA MAP2K1 MAP2K2 MAP3K14 MAP3K7 MAPK1 MAPKAPK3 MARS1 MASTL MAT1A MAT2A MAX MCEE MCFD2 MCOLN1 MCPH1 MDH2 MECP2 MECR MEF2A MEFV MEIS2 MERTK MIB1 MICU1 MID1 MLH1 MLYCD MMAA MMAB MMACHC MMADHC MME MMP13 MMP2 MMP20 MMUT MOCS2 MPDZ MPO MPZ MRE11 MRI1 MRPL10 MRPL3 MRPL44 MSH2 MSH6 MSN MST1R MTHFD1 MTMR2 MTOR MTPAP MTR MVD MVK MYBPC3 MYH14 MYH7 MYL2 MYL3 MYLK MYO7A MYOC MYOM1 MYOT NAGA NAGLU NAGS NCF1 NCF2 NCF4 NCS1 NCSTN NDP NDST1 NDUFA1 NDUFA13 NDUFA2 NDUFA8 NDUFA9 NDUFB10 NDUFB3 NDUFB8 NDUFB9 NDUFS2 NDUFS3 NDUFS4 NDUFS6 NDUFS7 NDUFS8 NDUFV1 NDUFV2 NECTIN1 NECTIN3 NECTIN4 NEDD4L NEK1 NF2 NFKBIA NFS1 NFU1 NGF NGLY1 NHEJ1 NHERF1 NKX2-5 NLGN4X NLRP1 NLRP3 NMNAT1 NNT NODAL NOG NOL3 NOTCH1 NOTCH2 NOTCH3 NPC1 NPC1L1 NPC2 NR1H3 NR2E3 NR2F1 NR2F2 NR3C1 NR3C2 NR5A1 NRAS NSD1 NT5C3A NT5E NTF4 NTRK3 NUP107 NUP155 NUP62 NUP93 OAT OCRL OGG1 OGT OPTN ORC1 ORC4 OTC OTULIN OXCT1 P2RY12 P4HB PAH PALB2 PANK2 PAPSS2 PARK7 PARP1 PASK PAX3 PAX5 PAX6 PAX8 PC PCCA PCDH15 PCK1 PCNA PCSK9 PDCD10 PDE4D PDGFB PDGFRA PDGFRB PDHA1 PDHB PDK3 PDYN PDZD7 PDZRN3 PECR PEPD PEX3 PEX5 PFKM PFN1 PGAM1 PGK1 PGM1 PGR PGRMC1 PHF6 PHGDH PHIP PHKG2 PHYH PIF1 PIK3CA PIK3CD PIK3R1 PIK3R2 PIN1 PKD1 PKD2 PKM PKP2 PLA2G4A PLA2G7 PLAA PLCE1 PLCG2 PLG PLK4 PLN PLP1 PMM2 PMP2 PMS2 PMVK PNKP PNLIP PNP PNPO PNPT1 POFUT1 POGLUT1 POLG POLG2 POLH POLK POMGNT1 POT1 PPARG PPIB PPOX PPP1R15B PPP2R1A PPP3CA PPT1 PQBP1 PRDM12 PRIMPOL PRKACA PRKAR1A PRKAR1B PRKCA PRKCG PRKDC PRKG1 PRKN PRKRA PRLR PRNP PROC PROCR PROS1 PROZ PRPF3 PRPF4 PRPF6 PRPS1 PSAP PSAT1 PSEN1 PSENEN PSPH PSTPIP1 PTEN PTGIS PTH PTH1R PTHLH PTPN12 PTPRF PTRH2 PTS PUS1 PYCR1 PYGL PYGM QARS1 QDPR RAB10 RAB18 RAB7A RAC2 RAD21 RAD51 RAD51D RAF1 RARS1 RASA1 RB1 RBM10 RBM7 RBP4 RBPJ RECQL RELA REN RET RFXANK RGS2 RHEB RHO RHOA RIGI RIT1 RLBP1 RNASEH1 RNASEH2A RNASEH2B RNASEH2C RNASEL RNASET2 RNF125 RNF31 RNPC3 ROBO2 ROR2 ROS1 RP2 RPGR RPGRIP1 RPGRIP1L RPL10 RPL11 RPS10 RPS15A RPS19 RPS23 RPS26 RPS29 RPS6KA3 RPS7 RPSA RRAGC RRAS RRM2B RS1 RTN4IP1 RYR2 SACS SAMHD1 SARS1 SART3 SATB2 SBDS SCARB2 SCN2A SCN2B SCN3B SCN5A SCO1 SCRIB SEC23A SEC24B SEC24D SEMA7A SEPSECS SERPINA1 SERPINA3 SERPINA7 SERPINC1 SERPIND1 SERPINF1 SERPING1 SERPINI1 SETD2 SF3B1 SF3B4 SFTPC SGPL1 SGSH SH2D1A SH3BP2 SHBG SHH SI SIGMAR1 SIX1 SKI SLC1A3 SLC25A13 SLC2A1 SLC4A1 SLCO2A1 SLIT2 SLITRK1 SLURP1 SLX4 SMAD2 SMAD3 SMAD4 SMARCA2 SMARCAL1 SMO SMS SMURF2 SNAP25 SNAP29 SNCA SNRNP200 SNRPE SNX10 SOD1 SORL1 SORT1 SOS1 SOST SOX2 SOX9 SPARC SPAST SPG7 SPINK1 SPINK5 SPOP SPR SPRED1 SPTA1 SPTB SPTBN2 SQSTM1 SRA1 SRC SRI SRY ST14 STAG2 STAMBP STAP1 STAR STAT1 STAT3 STIM1 STING1 STK11 STN1 STS STUB1 STXBP2 SUFU SULT2B1 SUMF1 SUN2 SUOX SUPT5H SYCP3 SYT1 TAC3 TAF13 TAF2 TALDO1 TARDBP TAT TAX1BP3 TBK1 TBL1XR1 TBX1 TBX5 TCAP TCF3 TDP1 TEAD1 TEK TERF2IP TERT TF TFAM TGFB1 TGFB2 TGFB3 TGFBI TGFBR1 TGFBR2 TGM1 TGM2 TH THAP1 THAP11 THBD THBS1 THG1L THPO THRB TIMM44 TIMP3 TIRAP TKT TLL1 TLR3 TNF TNFAIP3 TNFRSF11B TNFRSF13B TNFRSF1A TNFRSF4 TNFRSF6B TNFSF11 TNFSF12 TNNC1 TNNI3 TNNI3K TNPO3 TOE1 TONSL TOP1 TOR1A TP53 TP63 TPH1 TPH2 TPI1 TPK1 TPM1 TPMT TPP1 TPRKB TRAP1 TRAPPC6B TREM2 TRIM37 TRIM63 TRIO TRMT10A TRNT1 TRPA1 TRPV4 TSEN15 TSHR TTBK1 TTK TTPA TTR TUBA1A TUBB3 TUBG1 TULP1 TYK2 TYMP TYROBP TYRP1 UBA3 UBA5 UBE2B UBE2T UBR1 UCHL1 UGDH UMOD UMPS UNC119 UNG UQCRB UQCRQ UROD UROS USB1 USH1C USH1G USP11 USP8 VAPB VCL VCP VDR VHL VIM VPS33A VPS35 VRK1 VWF WARS1 WARS2 WAS WHRN WNK4 WRN WWOX XDH XIAP XPA XPNPEP3 XPO1 XPO5 XPR1 XRCC4 YARS1 YARS2 YWHAG YY1 ZAP70 ZEB1 ZIC3 ZMPSTE24 ZMYND11

Column: pnas.2002660117.sd01.xlsx-Sheet1-Unnamed_5
Genes (1330): A2M AARS1 AASS ABCA1 ABCB6 ABCG5 ABCG8 ACAD8 ACADM ACADS ACADSB ACADVL ACAT1 ACD ACE ACP5 ACP6 ACTB ACTG1 ACTN1 ACTN2 ACTN4 ACVR1 ACVR2B ACVRL1 ACY1 ADA ADAM22 ADAMTS13 ADAR ADCY10 ADIPOQ ADIPOR1 ADORA1 ADRB2 ADSL AFG3L2 AGA AGT AGXT AHCY AHSP AICDA AIFM1 AIMP1 AIP AIPL1 AIRE AK1 AK2 AKR1C2 AKR1D1 AKT1 AKT2 AKT3 ALAD ALB ALDH18A1 ALDH1A2 ALDH1A3 ALDH2 ALDH3A2 ALDH4A1 ALDH5A1 ALDH7A1 ALDOA ALDOB ALK ALX4 AMT ANG ANK1 ANK2 ANTXR1 ANTXR2 AP1S3 AP4M1 APC APEX1 APOA1 APOA4 APOC2 APOC3 APOE APOH APP APPL1 APRT AQP1 AQP2 AQP4 AQP5 AR ARG1 ARHGDIA ARHGEF9 ARL2BP ARL6 ARSB ASL ASPA ASPH ASRGL1 ASS1 ATG5 ATIC ATL1 ATL3 ATM ATP7A ATP7B ATRX AUH AXIN1 AXL B2M B3GAT3 B4GALT7 BANF1 BARD1 BAX BBS9 BCAT2 BCHE BCKDHA BCKDHB BCL10 BICC1 BIN1 BLM BMP1 BMPR1A BMPR1B BMPR2 BOLA3 BPGM BRAF BRAT1 BRCA1 BRCA2 BRPF1 BTK BUB1B C1QB C1QBP C1QC C1QTNF5 C1R C1S C2 C3 C5 C6 C8A CA1 CA12 CA2 CA4 CA8 CACNA1A CAD CALM1 CANT1 CAPN1 CAPN3 CARD11 CASQ1 CASQ2 CASR CAT CBL CBLB CBLIF CBS CCM2 CCS CCT5 CD207 CD247 CD27 CD2AP CD36 CD4 CD40 CD40LG CD46 CD55 CD59 CD79B CD8A CDC42 CDC45 CDH1 CDH23 CDH3 CDK12 CDK13 CDK4 CDK6 CDKL5 CDKN1B CDKN2A CDKN2C CDON CDX1 CENPE CES1 CETP CFB CFH CFI CFTR CHAT CHD4 CHD7 CHEK2 CHIT1 CHKB CHMP2B CHN1 CHRM2 CHRNA4 CHRNB2 CISD2 CKM CLCN5 CLIC2 CLPP CNGA3 CNNM2 CNNM4 CNOT9 COCH COL10A1 COL1A1 COL1A2 COL2A1 COL3A1 COL4A1 COL4A2 COLEC11 COLQ COMP COMT COQ8A CP CPA1 CPOX CPS1 CPT1C CRADD CRB1 CRBN CREB1 CREBBP CRYAB CRYBA4 CRYBB1 CRYBB2 CRYBB3 CRYGC CRYGD CRYGS CSF1R CSF2RA CSF2RB CSF3R CSNK1D CSNK2A1 CSRP3 CST3 CSTB CTBP1 CTCF CTH CTLA4 CTNNA1 CTNNB1 CTRC CTSC CTSD CTSF CTSK CUBN CUL4B CWC27 CYB5A CYB5R3 CYBA CYBB CYC1 CYCS CYLD CYP11A1 CYP11B2 CYP17A1 CYP19A1 CYP1B1 CYP2C9 CYP2D6 CYP2R1 DAG1 DAO DAPK3 DARS1 DARS2 DBH DBT DCC DCPS DCTN1 DCX DDB2 DDC DDR2 DDX3X DDX41 DGUOK DHFR DHH DHODH DIABLO DICER1 DLAT DLD DLL4 DLX3 DLX5 DMC1 DMD DMGDH DMRT1 DNAJB2 DNAJC12 DNAJC17 DNASE1 DNM1 DNM1L DNM2 DNMT3A DNMT3B DOCK2 DPAGT1 DPYS DSC2 DSG2 DSP DUSP6 DUT DYNC1H1 DYRK1A DYSF ECE1 ECHS1 EDA EDC3 EDN1 EDNRB EED EFEMP2 EFTUD2 EGFR EGLN1 EHMT1 EIF2AK3 EIF2B1 EIF2B5 EIF4A3 ELANE ELOC EMD EMG1 EML1 ENG ENO2 ENO3 ENPP1 EP300 EPCAM EPHA2 EPHB4 EPM2A EPO EPOR ERBB2 ERBB3 ERBB4 ERCC1 ERCC2 ERCC3 ERCC8 ESR1 ESRRB ETFA ETFB ETHE1 ETV6 EXO1 EXOSC2 EXOSC3 EXOSC8 EZR F10 F11 F12 F13A1 F2 F5 F7 F8 F9 FAAP24 FABP7 FADD FAM20A FAN1 FANCE FANCL FARS2 FAS FASLG FASN FBN1 FBP1 FBXO11 FBXO7 FBXW7 FCN1 FDPS FECH FEN1 FGA FGB FGF10 FGF12 FGF23 FGF9 FGFR1 FGFR2 FGFR3 FGFR4 FGG FH FHL2 FLCN FLI1 FLNA FLNB FLNC FLRT3 FLT1 FLT3 FMR1 FOLR1 FOXC2 FOXN1 FOXP1 FOXP2 FOXP3 FSHB FSHR FTL FTO FUS FXN FXYD2 FZD4 G6PD GAA GABRB3 GALE GALK1 GALNS GALNT2 GALT GAMT GAN GARS1 GATA4 GATM GBA1 GBE1 GCDH GCGR GCH1 GCK GCKR GDF2 GDF5 GDNF GFER GH1 GHR GHRHR GINS1 GJA1 GJB1 GJB2 GLA GLB1 GLP1R GLRX5 GLUD1 GLUL GM2A GNAI3 GNAS GNB1 GNMT GNPTAB GP1BA GP1BB GP6 GP9 GPD1 GPD1L GPI GPT2 GRHPR GRIN1 GRIN2A GRK5 GRM1 GRM7 GRN GSN GSR GSS GTF2E2 GTF2H5 GUCY1A1 GUSB GYG1 GYG2 GYPA H3-4 HADH HAMP HARS1 HBA2 HBB HBD HBG1 HBG2 HCFC1 HCN1 HCN2 HCN4 HDAC1 HDAC4 HDAC8 HERC2 HESX1 HEXA HEXB HFE HGD HGF HIBCH HIKESHI HINT1 HJV HK1 HK2 HMBS HMGCL HMGCS2 HMOX1 HNF1A HNF1B HNMT HNRNPA1 HOGA1 HOXA13 HOXB1 HOXB13 HP HPCA HPD HPGD HPRT1 HRAS HSD11B1 HSD17B10 HSD17B4 HSPA1L HSPA9 HSPB1 HSPB6 HSPD1 HTRA1 HTRA2 HUWE1 HYAL1 HYCC1 IAPP IDH1 IDH2 IDH3A IDS IDUA IFIH1 IFNGR1 IFNGR2 IFT54 IGF1 IGF1R IGF2 IGFBP4 IGHMBP2 IGLL1 IHH IKBKG IL10 IL10RA IL10RB IL17F IL17RA IL21 IL21R IL2RA IL2RG IL36RN IL4R IL7R ILK INHBA INPP5E INPPL1 INS INSL3 INSR IRAK4 IRF3 ISCU ITGA2B ITGA4 ITGB2 ITGB3 ITGB4 ITGB6 ITPA IYD JAG1 JAK1 JAK2 JAK3 JUP KANK2 KAT6A KCNE1 KCNE2 KCNE3 KCNH2 KCNMA1 KCNQ1 KCNQ2 KCNQ3 KCTD1 KDM5A KDM5C KDM6A KDR KEAP1 KHK KIF11 KIF1A KIF22 KIF2A KIF7 KIT KITLG KLHL3 KLHL40 KLHL7 KLKB1 KMT2B KMT2D KMT5B KNL1 KRIT1 KRT1 KRT10 KRT14 KRT5 KYNU LAMA2 LARP7 LARS1 LCAT LCK LDHA LDHB LDLR LEP LEPR LHX4 LIFR LIG1 LIG4 LMAN1 LMNA LONP1 LRBA LRP6 LRRK2 LSS LY96 LYZ MAD2L2 MALT1 MAN1B1 MAOA MAP2K1 MAP2K2 MAP3K14 MAP3K7 MAPK1 MAPKAPK3 MAPT MARS1 MARVELD2 MASTL MAT1A MAT2A MAX MCEE MCFD2 MCOLN1 MCPH1 MDH2 MECP2 MECR MEF2A MEFV MEIS2 MERTK MIB1 MICU1 MID1 MLH1 MLYCD MMAA MMAB MMACHC MMADHC MME MMP13 MMP2 MMP20 MMUT MOCS2 MPDZ MPO MPZ MRE11 MRI1 MRPL10 MRPL3 MRPL44 MSH2 MSH6 MSN MST1R MTHFD1 MTMR2 MTOR MTPAP MTR MVD MVK MYBPC3 MYH14 MYH7 MYL2 MYL3 MYLK MYO7A MYOC MYOM1 MYOT NAGA NAGLU NAGS NCF1 NCF2 NCF4 NCS1 NCSTN NDP NDST1 NDUFA1 NDUFA10 NDUFA13 NDUFA2 NDUFA8 NDUFA9 NDUFB10 NDUFB3 NDUFB8 NDUFB9 NDUFS1 NDUFS2 NDUFS3 NDUFS4 NDUFS6 NDUFS7 NDUFS8 NDUFV1 NDUFV2 NECTIN1 NECTIN3 NECTIN4 NEDD4L NEK1 NF2 NFKBIA NFS1 NFU1 NGF NGLY1 NHEJ1 NHERF1 NKX2-5 NLGN2 NLGN4X NLRP1 NLRP3 NLRP7 NMNAT1 NNT NODAL NOG NOL3 NOTCH1 NOTCH2 NOTCH3 NPC1 NPC1L1 NPC2 NR1H3 NR2E3 NR2F1 NR2F2 NR3C1 NR3C2 NR5A1 NRAS NSD1 NSMCE3 NT5C3A NT5E NTF4 NTRK3 NUP107 NUP155 NUP62 NUP93 OAT OCRL OGG1 OGT OPTN ORC1 ORC4 OTC OTULIN OXCT1 P2RY12 P4HB PAH PALB2 PANK2 PAPSS2 PARK7 PARN PARP1 PASK PAX3 PAX5 PAX6 PAX8 PC PCCA PCDH15 PCK1 PCNA PCSK9 PDCD10 PDE4D PDGFB PDGFRA PDGFRB PDHA1 PDHB PDK3 PDYN PDZD7 PDZRN3 PECR PEPD PEX3 PEX5 PFKM PFN1 PGAM1 PGK1 PGM1 PGR PGRMC1 PHF6 PHGDH PHIP PHKG2 PHYH PIF1 PIK3CA PIK3CD PIK3R1 PIK3R2 PIN1 PKD1 PKD2 PKLR PKM PKP2 PLA2G4A PLA2G7 PLAA PLCE1 PLCG2 PLG PLK4 PLN PLP1 PMM2 PMP2 PMS2 PMVK PNKP PNLIP PNP PNPO PNPT1 POFUT1 POGLUT1 POLG POLG2 POLH POLK POMGNT1 POT1 PPARG PPIB PPOX PPP1R15B PPP2R1A PPP3CA PPT1 PQBP1 PRDM12 PRIMPOL PRKACA PRKAR1A PRKAR1B PRKCA PRKCG PRKDC PRKG1 PRKN PRKRA PRLR PRNP PROC PROCR PROS1 PROZ PRPF3 PRPF31 PRPF4 PRPF6 PRPF8 PRPS1 PRSS1 PSAP PSAT1 PSEN1 PSENEN PSMB8 PSPH PSTPIP1 PTEN PTGIS PTH PTH1R PTHLH PTPN12 PTPRF PTRH2 PTS PUF60 PUS1 PYCR1 PYGL PYGM QARS1 QDPR RAB10 RAB18 RAB7A RAC2 RAD21 RAD51 RAD51D RAF1 RARS1 RASA1 RB1 RBM10 RBM7 RBP4 RBPJ RECQL RELA REN RET RFXANK RGS2 RHEB RHO RHOA RIGI RIT1 RLBP1 RNASEH1 RNASEH2A RNASEH2B RNASEH2C RNASEL RNASET2 RNF125 RNF31 RNPC3 ROBO2 ROR2 ROS1 RP2 RPGR RPGRIP1 RPGRIP1L RPL10 RPL11 RPS10 RPS15A RPS19 RPS23 RPS26 RPS29 RPS6KA3 RPS7 RPSA RRAGC RRAS RRM2B RS1 RTN4IP1 RXRB RYR2 SACS SAMHD1 SARS1 SART3 SATB2 SBDS SCARB2 SCN2A SCN2B SCN3B SCN5A SCO1 SCO2 SCRIB SEC23A SEC24B SEC24D SEMA7A SEPSECS SERPINA1 SERPINA3 SERPINA6 SERPINA7 SERPINC1 SERPIND1 SERPINF1 SERPING1 SERPINI1 SETD2 SF3B1 SF3B4 SFTPC SGPL1 SGSH SH2D1A SH3BP2 SHBG SHH SI SIGMAR1 SIX1 SKI SLC1A3 SLC25A13 SLC2A1 SLC4A1 SLCO2A1 SLIT2 SLITRK1 SLURP1 SLX4 SMAD2 SMAD3 SMAD4 SMARCA2 SMARCAL1 SMARCB1 SMO SMS SMURF2 SNAP25 SNAP29 SNCA SNRNP200 SNRPE SNX10 SOD1 SORL1 SORT1 SOS1 SOST SOX2 SOX9 SPARC SPAST SPG7 SPINK1 SPINK5 SPOP SPR SPRED1 SPTA1 SPTB SPTBN2 SQSTM1 SRA1 SRC SRI SRY ST14 STAG2 STAMBP STAP1 STAR STAT1 STAT3 STIM1 STING1 STK11 STN1 STS STUB1 STXBP2 SUFU SULT2B1 SUMF1 SUN2 SUOX SUPT5H SYCP3 SYT1 TAC3 TAF13 TAF2 TALDO1 TAP1 TARDBP TAT TAX1BP3 TBK1 TBL1XR1 TBX1 TBX5 TCAP TCF3 TDO2 TDP1 TEAD1 TEK TERF2IP TERT TF TFAM TGFB1 TGFB2 TGFB3 TGFBI TGFBR1 TGFBR2 TGM1 TGM2 TH THAP1 THAP11 THBD THBS1 THG1L THPO THRB TIMM44 TIMP3 TIRAP TKT TLL1 TLR3 TNF TNFAIP3 TNFRSF11B TNFRSF13B TNFRSF1A TNFRSF4 TNFRSF6B TNFSF11 TNFSF12 TNNC1 TNNI3 TNNI3K TNPO3 TOE1 TONSL TOP1 TOR1A TP53 TP63 TPH1 TPH2 TPI1 TPK1 TPM1 TPMT TPP1 TPRKB TRAP1 TRAPPC6B TREM2 TRIM37 TRIM63 TRIO TRMT10A TRNT1 TRPA1 TRPV4 TSEN15 TSHR TTBK1 TTK TTPA TTR TUBA1A TUBB3 TUBG1 TULP1 TYK2 TYMP TYROBP TYRP1 UBA3 UBA5 UBE2B UBE2T UBR1 UCHL1 UGDH UMOD UMPS UNC119 UNG UQCRB UQCRC2 UQCRQ UROD UROS USB1 USH1C USH1G USP11 USP8 VAPB VCL VCP VDR VHL VIM VPS33A VPS35 VRK1 VWF WARS1 WARS2 WAS WHRN WNK4 WRN WWOX XDH XIAP XPA XPNPEP3 XPO1 XPO5 XPR1 XRCC4 YARS1 YARS2 YWHAG YY1 ZAP70 ZEB1 ZIC3 ZMPSTE24 ZMYND11 ZNHIT3
